Paper: PMC12448010
Source: Rummagene, which extracts columns of genes from supplementary tables. Genes are given as human symbols even where the study used another organism, and not in the table's order.

Column: mmc1.pdf-1-Unnamed_0; mmc4.pdf-16-Unnamed_0
Genes (16): BAX, CCL2, CCL3, CD14, CD4, CD68, CD8A, FASLG, GAPDH, GSDMD, ITGAM, JUN, KRT19, MAPK8, PTPRC, SPN

Column: mmc2.docx-1-Name
Genes (19): BAX, CCL2, CCL3, CD14, CD4, CD68, CD8A, FASLG, GAPDH, GSDMD, ITGAM, JUN, KRT19, MAPK8, MLKL, PTPRC, RIPK1, RIPK3, SPN

Column: mmc4.pdf-1-Unnamed_0
Genes (31): ACTA2, CD1C, CD3D, CD3E, CD3G, CD68, CD79A, CD79B, CDH5, CLDN5, CLEC4C, COL1A1, CSF1R, DCN, FCER1A, G0S2, IL3RA, KDR, LUM, LYZ, MARCO, MKI67, MS4A1, NCOR2, PDGFRB, RGS5, S100A8, S100A9, TOP2A, XCL1, XCR1

Column: mmc4.pdf-12-Unnamed_0
Genes (5): CCL14, CCL22, CCL25, CXCL12, CXCL17
